Gene lists read by software from the paper's tables and supplementary files (Rummagene). Names were converted to human gene symbols, whatever the organism studied; row order is not kept.

Genes (494): ARSL, FUNDC2, FGD1, CCDC120, FAAH2, ATG4A, RADX, SMIM10L2B, UPF3B, IDS, EDA2R, HNRNPH2, KLHL15, L1CAM, TBL1X, TAB3, TRMT2B, SPIN2B, RAP2C, GTPBP6, ZMYM3, RTL5, VBP1, ZNF674, FUNDC1, PHKA1, CETN2, TMEM164, PIR, MPP1, SSR4, GNL3L, OGT, INTS6L, AP1S2, ARAF, SPIN4, RPL10, PRKX, DCAF12L1, SCML1, OCRL, RPS6KA6, CNKSR2, RPGR, NDUFA1, IDH3G, RBM10, WNK3, RP2, ARHGAP4, ZRSR2, CSTF2, ATP6AP2, FANCB, APEX2, FMR1, CCNQ, OTUD5, MCTS1, CLCN5, PRICKLE3, RBM41, TSR2, GLUD2, SLC25A6, ZNF81, SRPX2, MID1, NUDT10, AKAP17A, USP27X, DOCK11, KIF4A, LAGE3, RAB39B, GPKOW, PIGA, ZNF280C, PTCHD1, DLG3, PDK3, TXLNG, ATP11C, TCEAL1, DCAF12L2, FAM120C, PRDX4, FLNA, STAG2, NONO, CENPVL3, SLC38A5, APOO, RBMX2, GYG2, COX7B, GRIPAP1, PQBP1, ZBED1, DHRSX, PNMA3, LONRF3, NXT2, FAM50A, REPS2, UXT, UBL4A, ACOT9, LAS1L, SYTL5, SHROOM4, PIM2, CDK16, FAM199X, GPRASP1, MTMR8, C1GALT1C1, TRO, NHSL2, ZMAT1, RPL39, SHROOM2, GRIA3, DYNLT3, CCDC160, TMEM187, JADE3, RAB9B, WDR44, TCEAL3, SLITRK4, CDKL5, PWWP3B, CHST7, SRPX, CRIPTO3, LPAR4, HSD17B10, TCEAL7, DDX3X, MAP3K15, DIAPH2, BCORL1, USP9X, SUV39H1, NAP1L2, TMEM185A, CHM, ZDHHC9, TCEAL9, MAGT1, RPS4X, MBTPS2, ZNF275, MID1IP1, GSPT2, PABPC5, HDAC8, ZNF182, MORC4, RENBP, OPHN1, CCNB3, SMIM10L2A, PDZD11, G6PD, ZIC3, SLC25A5, LAMP2, OFD1, DRP2, ZNF449, AIFM1, EFNB1, MED14, MBNL3, LANCL3, PCDH11X, MOSPD2, NSDHL, GPC3, AMER1, NRK, FAM133A, ALG13, PUDP, UBE2A, IL1RAPL1, TCEAL8, PLP1, DACH2, ARMCX5, SLC10A3, TENM1, HTATSF1, EFHC2, WDR13, FHL1, RPS6KA3, BRCC3, FAM3A, LDOC1, LHFPL1, CLCN4, HDAC6, ELF4, ITM2A, MID2, IL13RA1, CFAP47, PSMD10, IQSEC2, RNF128, GABRQ, ERCC6L, XIAP, WWC3, ARMCX5-GPRASP2, ZXDB, CHIC1, CAPN6, TMEM47, PRRG1, MSN, FRMPD4, HMGB3, PGRMC1, GLRA2, RAB9A, USP11, VAMP7, UBA1, EMD, ARHGAP6, NUDT11, KCNE5, PJA1, IGBP1, SLC16A2, SLC6A8, CSF2RA, SPIN3, STARD8, GDPD2, PNCK, BEX2, CHRDL1, NBDY, PLAC1, RIBC1, RTL8C, TMSB15A, CCDC22, AFF2, NAP1L3, SLC25A53, ZNF630, SLITRK2, SLC25A14, NKRF, ATP6AP1, SYP, IKBKG, ARHGEF9, TMLHE, ZNF75D, ADGRG2, UPRT, CA5B, TRAPPC2, GPR143, RAB33A, MAGED1, RTL8B, PHF6, TIMM8A, ZCCHC18, PIN4, RRAGB, BEX1, KLF8, ZCCHC12, UTP14A, VMA21, SLC9A6, PNMA6A, SEPTIN6, NDUFB11, TBC1D8B, SH3KBP1, NUP62CL, ENOX2, IGSF1, MAOA, CXorf38, PLP2, ATRX, TCEANC, EOLA2, TSPAN6, PLS3, DMD, MAGEH1, FOXO4, RPL36A, BEX3, ARSD, ZXDA, GPC4, RNF113A, PAK3, SLC25A43, SMC1A, SYAP1, DNASE1L1, RBBP7, NKAP, GPM6B, MAP7D3, VCF2, HPRT1, EOLA1, MAOB, ARMCX6, UBQLN2, ZNF185, GLA, TCEAL2, ASMTL, PBDC1, PABIR3, SNX12, GEMIN8, EIF1AX, EIF2S3, PRPS2, F8, PGAM4, MOSPD1, SCML2, GPRASP2, TRPC5, PHF8, TMSB4X, PDHA1, RBM3, XK, PABIR2, YIPF6, BCLAF3, PDZD4, PORCN, RAB40A, KLHL13, GRPR, IRS4, CENPI, PLXNA3, ZNF41, MAGED2, RAI2, TSC22D3, ZDHHC15, CASK, WDR45, ABCB7, FRMPD3, TMEM255A, TFE3, IRAK1, APLN, ZC3H12B, SOX3, BEX5, TSPAN7, PPP1R3F, MSL3, PPP2R3B, IL3RA, TAF1, MORF4L2, DCX, KLHL4, TCEAL5, GABRE, PRPS1, GDI1, IL13RA2, DKC1, KDM5C, SH3BGRL, ACSL4, KANTR, EBP, KRABD4, ARMCX4, SAT1, BCOR, RLIM, CD99L2, DUSP9, XG, SLC7A3, ZC4H2, MAP7D2, MTMR1, ARMCX2, CD99, SLC9A7, TIMM17B, PHKA2, BEX4, ARMCX1, APOOL, PCYT1B, HEPH, THOC2, DGKK, FTSJ1, STEEP1, PGK1, ARHGEF6, MAGEE1, SLC35A2, ZFX, PCSK1N, ZNF711, RTL8A, POU3F4, MMGT1, RBMX, SPRY3, CTPS2, LRCH2, BCAP31, NEXMIF, MXRA5, POLA1, PRRG3, AMOT, TCEAL4, HMGN5, HS6ST2, COL4A6, AR, ELK1, STS, MCF2, GABRA3, ABCD1, HUWE1, TIMP1, KDM6A, TSPYL2, NAA10, BRWD3, USP51, MED12, MECP2, TAF9B, FGF13, NALF2, HTR2C, PNPLA4, HCFC1, NHS, MAGED4, GPR173, ATP7A, CUL4B, TBC1D25, SMS, PCDH19, HCCS, MAGED4B, PLCXD1, PPEF1, HDX, ANOS1, COL4A5, TMEM35A, EDA, SMIM10, GK, MTM1, ARMCX3, NLGN4X, STK26, SMARCA1, ATP2B3, ZBTB33, AMMECR1, NLGN3
Column: Table1.XLSX-S_Table_3_Y_X_Auto-Unnamed_8

Genes (49): TMEM179, ARSD, MAPK10, ZRSR2, ZFX, CD99, RPS4Y1, XG, GYG2, GRPR, GDF3, HFM1, PLS3, CTPS2, SYAP1, NAP1L3, PCDH11Y, ZC3H12C, KDM5D, LRCH2, RASIP1, TXLNG, ZFY, ESPNL, ANOS1, RBBP7, HS6ST2, NLGN4Y, DDX3Y, CUZD1, RPS26, DHRS2, USP9Y, CA5B, EIF1AY, LPAR3, STAR, RPSA, PABPC5, BIVM, INTS6L, TBL1Y, DAPK2, RAB9B, FRRS1L, COG7, UTY, TMSB4Y, SLITRK6
Column: Table1.XLSX-S_Table_4_DEG_XXvsXY-Supplementary_Table_4_Sex-biased_differentially_expressed_genes_DEG_of_male_and_female_cell_lines_at_D0_D4_D9_and_D37_after_differentiation; Table1.XLSX-S_Table_4_DEG_XXvsXY-Unnamed_5

Genes (192): CABYR, NEFL, CFAP91, SDC4, RGS6, TACR3, PCYT2, ARRB1, SH2D3A, CXCL14, OAS3, SOX15, ARL17B, MVD, DCX, OSMR, ASNS, RFTN1, PPP1R3E, GYG2, CCDC74B, RPS4Y1, NTRK3, HFM1, MAP1LC3A, TFCP2L1, PHLDA3, SYAP1, DNAJC6, EDARADD, JUP, TSGA10IP, LGALS3, LRCH2, EIF1AY, PCDHGB4, KLF5, AMIGO1, CHRDL1, DOK5, KDM5D, LMOD1, GRHL1, ZNF385C, AP1S2, DYRK3, PFKP, GADD45B, ZCCHC18, SCG2, CTPS2, USP51, OSTF1, PHLDA1, PTPN14, JDP2, CCN3, SPHK1, TFAP2C, CLN8, USP43, ADAMTS2, TOR4A, ANO3, MAFK, FAM53A, FOXL1, PCDH11Y, TPM1, SH3GL3, ST8SIA3, LRRTM4, CAPG, CPXM1, UTY, CD109, ULBP1, EDN1, SOCS1, RBBP7, ZNF521, ITM2B, VCF2, MMP14, AMPH, RPS4X, LCP1, TXLNG, COL9A1, RAB11FIP1, NRG3, USP53, TNFRSF10A, DTX2, ADGRG6, ANKRD35, SLC4A8, COL4A6, EMX1, NIPAL1, ZEB2, ANOS1, NAP1L3, SPSB1, CADM2, ZFX, EFNB1, USP9Y, ACTRT3, MTHFD2, NLGN4Y, DHFR2, CAVIN1, TMSB10, KCNG1, EML5, ARSD, PCK2, AFAP1, VAMP8, SHTN1, GPRC5C, STC2, C3orf70, LHFPL1, PIK3CD, TRIM6, TMEM154, CNKSR2, JPH4, RGS10, ALG13, GPT2, ALDH1L2, KRT8, ALPK3, HSPB8, ANXA11, TGFB2, NMRK1, ZRSR2, PTN, DBX1, MBOAT1, BMP4, PABPC5, ANK1, CTNND2, ABCG2, PCYOX1L, GAB2, DDX3Y, ZFY, COL26A1, LRATD2, LRCH1, KRT19, TCEAL1, PKP2, PURG, GABRB2, S1PR2, PHGDH, ATP8B4, UTRN, PROSER2, TMEM164, GADD45A, TMEM125, TNFRSF19, TMC6, TBL1Y, CRYBG2, ZMAT4, SHISA5, BAX, KRT7, TRIP6, PDLIM3, KRT18, GRAMD2B, LACC1, FHL1, METRNL, GRIA3, RNF152, RTN2, CHAC1, PARP9, PAWR, ASTN1, PPL
Column: Table1.XLSX-S_Table_4_DEG_XXvsXY-Unnamed_9; Table1.XLSX-S_Table_4_DEG_XXvsXY-Unnamed_14

Genes (99): IRX3, DDX3Y, AGAP4, PLPPR5, TXLNG, AMIGO1, GRIA4, IRX5, PCDHA10, CAMK2N1, NPPC, PSD, NAP1L3, TAP2, ADCY9, EIF1AY, TMEM229A, ZFX, RELB, HOMER2, AMOT, SOX3, GASK1B, FUT4, RYBP, UPP1, PDE3A, ZRSR2, SEMA5B, USP9Y, COCH, PTPRZ1, RAB32, TAP1, WSCD1, CLIP4, PLEKHA6, PHYHIPL, PTX3, CTPS2, RPS4Y1, ROBO2, PCDHA9, SYAP1, GXYLT2, SHISAL1, GOLGA8B, GYG2, FGF14, RBBP7, TTLL11, AK5, TMEM179, MPV17L, FRMPD2, HS3ST3B1, GSTM3, STMN3, HS3ST5, TMEM198, AP1S2, PRNP, TMEM121, ERAP1, FEZ1, TMEM185A, RPSA2, ID4, SYP, TSPAN11, TBL1Y, FGFRL1, TSPOAP1, FAM181A, DDAH1, RGS20, PHYH, UTY, KDM5D, SERINC5, PCDHA5, ZDHHC22, JAM2, CYRIA, HTRA1, BRSK2, MFSD2A, PIR, ADGRE5, BAALC, LRCH2, NLGN4Y, MTTP, ZFY, RPRM, TEDC1, ARSD, PLS3, LOXL2
Column: Table1.XLSX-S_Table_4_DEG_XXvsXY-Unnamed_18

Genes (98): ZFX, PRNP, CLIP4, RYBP, SOX3, TBL1Y, HS3ST5, ROBO2, TEDC1, GASK1B, SYP, ARSD, IRX3, SERINC5, DDX3Y, JAM2, PLPPR5, SYAP1, MPV17L, PCDHA10, TXLNG, TMEM185A, GSTM3, ID4, MFSD2A, RPRM, PCDHA5, MTTP, LOXL2, PLS3, RGS20, IRX5, SHISAL1, BAALC, UPP1, WSCD1, NLGN4Y, CTPS2, FUT4, RAB32, TMEM229A, COCH, PHYH, GRIA4, HTRA1, AGAP4, PTPRZ1, TMEM198, EIF1AY, NAP1L3, NPPC, RPS4Y1, DDAH1, PHYHIPL, TAP2, TAP1, ADCY9, PTX3, TTLL11, GOLGA8B, SEMA5B, CYRIA, CAMK2N1, ADGRE5, RBBP7, USP9Y, LRCH2, PSD, ZDHHC22, RELB, ERAP1, ZFY, AP1S2, HS3ST3B1, PDE3A, FGF14, ZRSR2, PIR, KDM5D, FAM181A, UTY, TMEM121, AK5, PLEKHA6, GYG2, PCDHA9, GXYLT2, FRMPD2, FEZ1, FGFRL1, AMOT, STMN3, AMIGO1, HOMER2, TSPAN11, TMEM179, TSPOAP1, BRSK2
Column: Table1.XLSX-S_Table_4_DEG_XXvsXY-Unnamed_23

Genes (113): EIF1AY, EHBP1L1, CBLN2, PDE1C, PCDHA10, BEND7, LMX1B, BNC2, CD36, OLFML2B, TMEM123, NAP1L3, CALHM5, TNFRSF10D, ATP10D, KIF5A, CDH18, ARAP2, RSU1, RXRG, PRKG1, RUNX1T1, OPRL1, RBMS1, SLC35F4, DUSP6, DAB2, LAMB1, GLT8D2, COXFA4L2, NDNF, TIMP3, TXLNG, CTNNA3, SLC17A6, NLGN4Y, BTN3A3, CNTN4, KDM5D, CCN3, RBBP7, IFI27L1, UTY, CLDN6, CACNA1E, RAB32, SYAP1, AMOT, CTPS2, NHLH2, OLFM3, ONECUT2, SGIP1, CHRDL1, IKZF1, RPS4Y1, CNST, TMSB4Y, GOLGA8H, FRMD3, NR5A2, ZRSR2, EPHA10, MYLIP, DDX3Y, TACR3, PLS3, PALD1, HGFAC, ZFY, GABRE, USP9Y, ZSCAN1, EYS, P2RX3, GAS2, CENPVL3, SMN2, TMEM164, PLAT, AMMECR1, SAMD5, KLHL32, SLC16A7, RAPGEF5, BCAR3, CCDC24, PCDHA9, PRKCZ, EN1, EBF1, PCDH11Y, NKAIN2, GYG2, AKAP12, GNG5, PAK3, LRCH2, PCOLCE, ANXA2, LRRC1, DNAJC22, GRM1, PABPC5, STAT4, CCND1, MDGA1, ZFX, KHDRBS2, ARHGDIB, ARSD, ADPRHL1, PRICKLE2
Column: Table1.XLSX-S_Table_4_DEG_XXvsXY-Unnamed_27

Genes (112): AMMECR1, CCN3, ATP10D, ZRSR2, GAS2, GABRE, USP9Y, SMN2, OLFM3, ARHGDIB, LRCH2, BEND7, SGIP1, EN1, CCDC24, ZSCAN1, EIF1AY, CNTN4, DNAJC22, EHBP1L1, OPRL1, STAT4, NAP1L3, TACR3, SLC16A7, RAB32, PLAT, NR5A2, CALHM5, CNST, AKAP12, GNG5, LMX1B, RPS4Y1, RBMS1, SLC35F4, BCAR3, CLDN6, LAMB1, LRRC1, CACNA1E, ARAP2, ZFX, FRMD3, GOLGA8H, ARSD, PCDH11Y, RBBP7, SYAP1, CTPS2, DAB2, PRKCZ, ZFY, NLGN4Y, RSU1, ADPRHL1, UTY, EPHA10, COXFA4L2, GLT8D2, KIF5A, TMSB4Y, OLFML2B, PABPC5, TMEM123, RAPGEF5, PRKG1, PDE1C, GRM1, PAK3, NHLH2, CBLN2, PLS3, RXRG, SLC17A6, CTNNA3, CDH18, IFI27L1, TNFRSF10D, HGFAC, KDM5D, ANXA2, PALD1, IKZF1, BTN3A3, CHRDL1, CENPVL3, PCDHA10, DUSP6, EYS, CCND1, PRICKLE2, CD36, EBF1, PCDHA9, BNC2, PCOLCE, DDX3Y, MYLIP, TIMP3, TXLNG, NDNF, NKAIN2, MDGA1, TMEM164, KLHL32, GYG2, ONECUT2, RUNX1T1, SAMD5, P2RX3, AMOT
Column: Table1.XLSX-S_Table_4_DEG_XXvsXY-Unnamed_32

Genes (79): CNST, PCOLCE, PRKCZ, PRICKLE2, CACNA1E, EYS, KDM5D, ONECUT2, EHBP1L1, ZSCAN1, CNTN4, MDGA1, FRMD3, SAMD5, GLT8D2, CTNNA3, SLC17A6, AKAP12, IFI27L1, OLFM3, NR5A2, SMN2, PCDHA10, OLFML2B, PLAT, RBMS1, LAMB1, PCDHA9, NLGN4Y, USP9Y, ARHGDIB, CALHM5, NHLH2, DDX3Y, DUSP6, KLHL32, STAT4, P2RX3, ZFY, LMX1B, PRKG1, SGIP1, SLC35F4, COXFA4L2, CCDC24, GAS2, RUNX1T1, KHDRBS2, PDE1C, EPHA10, RPS4Y1, ADPRHL1, SLC16A7, TMSB4Y, ANXA2, EIF1AY, CLDN6, CDH18, CCN3, CBLN2, RAPGEF5, CD36, UTY, BCAR3, KIF5A, HGFAC, NKAIN2, OPRL1, RSU1, DNAJC22, MYLIP, GABRE, PCDH11Y, RXRG, BNC2, DAB2, ATP10D, TIMP3, EBF1
Column: Table1.XLSX-S_Table_5_Gene_annotation-Supplementary_Table_5_Sex-biased_genes_at_D37_with_annotations_for_neuronal_processes

Genes (34): CHRDL1, ARAP2, AMOT, PLS3, EN1, LRCH2, BEND7, CTPS2, RBBP7, TACR3, NAP1L3, BTN3A3, SYAP1, GOLGA8H, NDNF, ZFX, TXLNG, TMEM164, IKZF1, CCND1, LRRC1, GNG5, PABPC5, TMEM123, PALD1, ARSD, AMMECR1, GYG2, RAB32, GRM1, ZRSR2, PAK3, CENPVL3, TNFRSF10D
Column: Table1.XLSX-S_Table_5_Gene_annotation-Unnamed_13

Genes (1986): FRS2, ZNF737, SLIT1, TNFRSF1B, SETX, PIBF1, TAGLN, PREX1, CCDC33, SULF2, CTIF, ALPK2, SPA17, CNTNAP1, DYNLT3, SMYD2, UBXN8, ZNF487, GALNT5, GLI4, TIA1, TIAM1, ZNF655, MCC, TMEM169, PLAGL1, NFIB, BCL6, BLZF1, ZDHHC21, EPDR1, FBRS, SUSD6, WDR76, NHLRC2, JADE3, NFKB1, GDPD2, KLHL13, CDH23, DGKI, HHIPL1, TNFRSF11B, ROCK2, USPL1, NOVA1, RAI1, ZNF445, PHF6, MAPK1IP1L, AFAP1L2, FAM43A, PNPLA8, CCDC191, DCLRE1B, FOXL2, NSD2, IP6K3, HOMEZ, AHNAK2, ARSI, ACADSB, MAP1B, ZNF70, ZBTB24, TXNIP, CDH6, IGFBP5, ZRANB3, MAPK4, AADAT, SNRK, ZNF529, UBE2R2, FIGN, NPPB, KATNAL1, NAV3, NSF, LEF1, GRHL3, RHOBTB1, TFAP2C, ITGB8, PLK3, SMC4, PTN, SOX6, VWF, NEBL, FOXL1, FYN, XRN1, MYBL1, CROT, TCF7, ZFX, PERP, HPSE2, HSPH1, CDH13, HINT3, BIRC2, ATP8B4, RAB22A, INPP1, ETV7, CAB39L, CTNNA3, CLSPN, AMOT, SESN1, TCAF1, LEPROT, SPARC, FRMD4A, VPS41, MSRB3, DNAJC21, DDX60, FDXR, FPGT, GPR161, ERAP1, BRIP1, PSD3, SMAP2, CCDC82, GEN1, OVCH2, STRA6, NTF3, RASL10B, CCNG1, MAP2, CEP152, SP5, UEVLD, CLN5, KAT6A, TMEM237, RCN1, MLLT3, CCDC30, PRKG1, KCTD6, IKBIP, ATP2B4, PTCHD4, TIAM2, KCNG1, TTC13, TSPAN11, GLIPR2, SIX4, GAB2, USP3, RGPD6, PRICKLE2, SCARB2, FZD10, BCL7A, HOOK3, LIF, AMOTL1, WSCD2, UFM1, INVS, CSTPP1, ANKRD36B, RSRC1, LCOR, RBM18, RPS27L, SKAP2, CHST10, GCNT1, SPAG9, C6orf89, MDGA1, PON2, SPP1, IFT80, PCDHGB6, ACOX2, EGFR, HYCC2, LRRC4B, ZNF430, COL4A6, KLHDC9, PRKCE, BACH2, MYOF, MEOX1, QTMAN, CAMK2D, ANXA5, ZNF428, STAG1, KLF9, CLMP, PNMA8A, SEZ6, SOS2, RALGPS2, C2orf76, TIPARP, SFN, SESTD1, BTG2, APPBP2, EDN1, ZBTB41, BRCA1, SLC35F5, MDM2, NOTCH2NLC, GRB14, PRKACB, WNT5A, KDM6B, TGFB2, SCML1, PDLIM3, POU5F2, ZNF654, PUS10, RGS20, RAB36, CPE, RTKN2, NHS, GABRB2, NME5, FRMD3, PRTFDC1, EYA2, DDB2, PLAU, FAM171A2, GNPDA2, CNTRL, PALLD, LAMTOR3, CAMSAP2, INPPL1, FAXC, CCBE1, ENC1, CMBL, DNAH9, FILIP1, UFL1, SEL1L, SMG9, TMEM38B, SELENOP, GLUD2, CFAP91, PCGF5, SPHK1, DCLK2, FN3KRP, PAPLN, CXCL14, CEP162, PTPRM, ARRDC3, P4HTM, SYT11, DNAJC6, CAPN13, POU3F1, WNT10B, PCED1A, CSAD, UBE2Q2, LMLN, FKBP7, FGFR3, CACNB3, CIMAP3, PRSS23, LIMS1, CCNL1, FBXL14, RCAN1, ELFN1, RDX, ANXA1, IL6ST, AMPH, FRY, NT5E, OPTN, GALNT11, NEK2, RBM24, SYNDIG1, NKAIN3, FNDC5, SLFN12, WIF1, C3orf70, CAMK2N1, CKAP4, PLAT, REEP3, PTGR3, ARB2A, CUL5, FRZB, PSMD9, MEIS2, STOX1, SCRN3, ZNF91, LRATD2, CDH24, COLEC12, SEMA7A, DICER1, TBC1D19, DYNLL2, CDH7, TRIM22, CALB2, TRAF5, BST1, KBTBD8, FAM114A2, ID2, TMEM68, CEP290, NTRK2, TSLIG2, RNF180, HSDL2, PCTP, ZSCAN20, TAF9B, REL, AHNAK, TUBD1, DENND5A, KCTD1, ZFHX4, ZNF665, COL4A1, MED13L, AAK1, ANXA3, AXIN2, MOK, SMOX, C3orf62, ALG10, ANKRD36C, NBPF8, DUSP14, KIF18A, PSTPIP2, BMERB1, FAM47E, SMAD5, LCORL, LRRN3, EFNB2, ARAP2, CRABP2, TMX4, TIGD6, NRG1, ROR2, ABCD3, EMP3, CENPC, F2R, PODXL, ANGPTL3, PAQR6, ZNF44, SPAG1, GREB1, PCSK2, BBC3, MPHOSPH9, PRKAB1, BCLAF1, CRABP1, EPSTI1, EPB41L5, ERVK3-1, TTC3, NEK10, CEP68, SGMS2, SMIM43, ZMYND11, ZNF451, ZBTB37, PCDHGC3, LIMCH1, CFAP44, EPC2, BMPER, EDA2R, HES3, ZNF436, CEP19, XPA, ZSWIM6, KCNK10, LGI1, DTNA, KIAA0232, NBPF20, SIRPA, RNF170, CA14, AKAP13, CEP295, FSIP2, SENP6, PPP2R3A, SERAC1, FAM174B, WNT4, CXXC4, CELSR1, ZNF546, NAALAD2, PRDM4, IL1RAPL1, KIAA1586, IQCH, HMGA2, DENND2A, CCDC102B, MAP7D2, LANCL1, CAPN7, TMTC1, METAP1D, CAST, BRMS1L, DGCR8, TBX15, GRK5, SLC35D1, TMEM109, FGFBP3, ARHGEF4, NRAS, HHAT, RNF6, ZNF407, ELMOD2, TLR4, GNS, SEC31B, ULBP1, UBQLN4, HERPUD2, SPTLC3, MTCL1, MPDZ, SLC2A12, NHLRC3, ST3GAL6, ANGPTL4, CD99, ZNF519, PEA15, KLHL42, HDAC6, CDKN2AIP, SVIL, WASF3, APOLD1, CFAP92, KCTD15, TNFRSF19, SHISAL1, AFF2, CGGBP1, HP1BP3, SPSB4, IKZF2, TOB1, PAG1, NPHP1, CAP2, CHLSN, COL8A1, LYRM7, SGCE, SLC15A3, COL1A2, GAS6, TECPR1, ZNF800, ASS1, ARSG, CAPN2, NKD1, S1PR3, CC2D2A, TMEM67, THSD7A, SLC6A8, MAF, SLC25A16, LRRC4, GPATCH11, DENND5B, SERPINA10, DLC1, SFMBT2, FUT8, NSUN3, ITGA5, SEMA3B, MIGA1, NECTIN3, ZFYVE16, PICALM, DCLRE1A, PALM2AKAP2, FAM53B, BMP7, LGALS3BP, TRMT13, NPTX2, HTR1A, CNN1, XRCC2, HOXA1, PRRX1, LAMB1, DCTN3, TET2, PDE10A, PRTG, DDHD2, NNAT, MGAT5, COTL1, CA11, KLF3, DCLRE1C, TMEM167B, SETBP1, LRRC57, ENOX1, TRIM59, PARD3B, OSBPL6, STAT5B, BLTP1, FOXI3, DACT3, GALNT17, LDAH, SULT1C2, SYNE2, SLC2A4RG, ME3, GNAI1, LRP2, OAF, FILIP1L, NUP58, CENPE, IFT172, AK9, GDF15, TBC1D9, SMC5, FYTTD1, LIN52, ULK2, CFTR, C6orf141, EYA4, CLGN, CCDC167, SAMD15, ZNF100, TASOR, DDX60L, SP6, DYNC2H1, CNTFR, IFI16, ADCY6, DHFR2, KLHL15, MED23, TUFT1, ZNF547, ANKRD1, BRCA2, CYP26A1, TFPI, TRIO, TMEM209, BMP4, CEP78, SOX11, RRM1, NBPF9, ESCO2, FERRY3, SH3BP5, SFXN2, FNTB, SLC38A6, DCBLD2, CST3, FZD7, FRMD4B, PHF2, LIG4, LGALS1, PPP1R3E, ZNF660, BLOC1S6, ZNF253, MACROD2, COL13A1, TNNC1, NEXN, WDR19, SOX21, NDE1, MAN1A2, ASXL1, ZBTB8A, SERINC1, CRB2, CTSO, POLD3, PAX3, DYNC2LI1, KIF24, ZFP57, KIAA1217, LIN54, TCTN1, CFAP58, BROX, MYL9, ANKRD33B, CDH12, DRAXIN, C1orf198, NRXN3, MSL1, IFIT5, C5orf24, ODR4, VAT1L, ZNF682, RAB9B, XPNPEP1, GABPB2, ZNF625, SPEF2, CPED1, ATP1A2, FER, CDK6, SGCB, EXOC6, KLHL11, SLC9B2, CELF2, RPGRIP1L, MYH9, PCOLCE2, ALG9, ZNF790, GTF2H3, TOGARAM1, NUMA1, RBKS, CHIC1, ZKSCAN1, ARHGAP24, CNN3, GULP1, MBNL3, SHPRH, LINS1, FLI1, C11orf87, TP53INP1, FREM1, PAFAH1B1, ITPRID2, EED, EXOG, ZNF33B, RTL5, B3GNT2, TP53I3, TNFSF15, INPP5D, EGR1, CEP55, TRIOBP, CADM1, TTC14, GLIPR1, MTSS2, FLRT3, ARPIN, TMEM131, GPR19, CPQ, COL7A1, RHOU, TRMO, DES, JAG1, ASPH, EGFLAM, SPATA33, CKAP2L, MEAF6, NUAK2, WDR41, SDSL, CAVIN1, SPON1, BORA, SHANK3, CPEB2, ALPL, FCHSD2, GBX2, F13A1, HRK, MDK, RARB, KLHL8, SEC22A, DNAH5, PHTF1, DAZL, TEF, ALDH5A1, KNTC1, NADK2, CMTM3, SANBR, ZNF221, APBA1, VEZF1, ACTA1, IDS, ATOSB, RASSF1, TSC22D1, MBNL2, MIER3, KITLG, B9D2, CLSTN2, GPHN, DNAJA1, ANKRD26, IQCK, TMEM123, MTUS2, MICAL2, CORO2B, CEP43, EEF1AKMT1, OBI1, PRDM1, ZBBX, FAT4, B4GALNT3, NR2C1, R3HCC1L, LEPR, MCM8, GOLGA8B, ZNF260, NRIP1, PKIG, TANC2, ZNF343, ZNF624, TCAIM, SOCS4, DNAH6, ITM2B, CFLAR, PDLIM5, ZNF440, GCNT4, HUNK, PARP11, FAM228B, CAV1, SLC25A46, CDH10, AFF3, TNS3, FBXL13, ZNF367, PRKCA, USP54, ZNF347, LRRC4C, FAS, KIF20A, ZNF862, PLAG1, CFAP410, TNFRSF10B, CREB1, HEATR6, NPAT, ZBTB33, CFL2, BMP5, AVEN, HMGB2, SALL1, CHD1, TSNAX, TENM2, TMEM255A, FOSL2, PLK2, VCAM1, SMAGP, TSPAN18, FJX1, JPH2, LGR4, PXDC1, ZBTB20, HPS1, NGFR, ANKRD6, LYST, HTR1D, CCP110, MCTP1, TP53I11, DPYSL5, NID2, RGS5, SLFN11, THAP5, ZNF713, ARFRP1, SORBS2, PARVA, WNT8A, PALS1, ZBTB38, SLC6A9, ZNF442, ADAMTS9, MOCS2, ABCB10, SCHIP1, SCYL2, NME6, ZNF596, DIAPH3, PDIK1L, TXNRD2, FBXL2, FZD1, SAXO6, FOSL1, NBPF1, RNF217, SETD7, HAPLN1, SRF, FMN1, NR2F2, FBXO3, HDAC9, EGR2, IRX2, TXNDC16, CNTNAP3C, CDKN1A, C21orf91, HES4, TMEM132C, PDE4D, PHC2, ZIC2, ZC3H12C, HOXB1, RAB11FIP2, MAP3K20, NCKAP5, IGFBP7, PCDH8, VSTM4, SMPD1, APBA2, AKAP9, NCAM2, CDH8, SMARCE1, CBX4, ZNF382, PGBD2, NECAB2, E2F7, B3GNT5, COL17A1, BCL2L11, TUBB2A, C4orf46, APBB1, DTWD1, RNF144A, DKK2, PRRT2, ENTPD4, ACTA2, SLC1A2, PDYN, TBC1D32, TPM1, OAS3, CCNE2, ZNF280C, LMNA, SIPA1L2, KRT17, SEMA3E, FAM167A, YAF2, ASB2, SHC3, ZNF43, ODAD2, FLRT2, ARMCX3, ZNF287, ERMAP, KLHL4, CLHC1, PLCL2, FIGNL2, DNAJB9, RABGGTB, RNF141, SAMD4A, LRRC58, SEMA5A, KPNA1, ARHGEF17, NIPSNAP3A, TMEM132A, SLC35G1, LOXL2, FSD1L, SGPP2, PTGR1, ZYG11B, TSTD2, UBL3, COL4A2, ZFHX3, PPP4R4, MAPKAPK2, TCF4, HS3ST4, ATAT1, SP3, ZNF491, ZBTB21, CLIP4, SOCS6, ANGPTL2, UNC45B, JUN, XKR4, PCDH18, SEPTIN11, SUSD5, WNT2B, ZNF780A, FAM78A, ARL6IP1, NCAPG, DLG1, TMEM168, NMNAT1, MAPDA, CSNK1G1, UPP1, DOCK7, MAGI3, IRX3, MAP3K14, TNRC18, KIF14, WARS2, CLCN2, ZMIZ1, FKBP5, KCTD21, PLIN2, RNF19A, SYTL5, JOSD2, IFI6, C18orf54, CRY2, TRIM13, SRGAP3, HSPA4L, KIAA0513, THBS3, CHST11, IFI35, RFX4, SRCIN1, PBRM1, NIN, TNFRSF10C, F2RL1, MCAM, DDR1, TAF1A, NOTCH2, ZNF823, PCDHGC4, BAIAP2, RILPL1, OLIG3, SERPINE1, ADAMTS12, MYO3B, ERCC6L2, ST6GALNAC5, ZNF117, TRPV3, ADGRA3, NAA40, USP47, SCAF11, SRSF12, CD44, MSI1, GYPC, TMEM200C, CKAP2, DEK, CSMD3, NPHP3, CYP27A1, EFNB1, POU3F2, SYNM, CCDC138, ITPRIPL2, SEMA3C, FBLN7, MAP3K2, NEDD4, CRPPA, LIX1L, B3GAT3, KIF15, SLC10A7, FAT1, ZNF583, STAC, NR1D2, FKTN, FBN2, HMGN2, QKI, IL12RB2, YOD1, NWD2, USP15, ATP6V1D, NRP2, LPP, CHMP3, CNKSR2, SHTN1, PURA, C1orf21, MEIS1, RIOK3, PLEKHG3, FAM20B, APLN, REV3L, MUC19, EPHA2, TRAM2, HOXA2, ARRDC4, FOXB1, DYRK2, C10orf88, CSF2RA, RGL1, HNMT, SMCHD1, PCDH9, SH3KBP1, TTLL7, CDH11, PTCH1, MFAP3, PPP1CB, SLC16A9, PRXL2A, ADAM12, HYDIN, C11orf96, COMMD8, COL12A1, TBL1X, LRP4, MCM9, GREM1, PEAK1, PIK3C2B, COL1A1, NAV1, ACADVL, DMPK, SLC66A2, FAM111B, CIP2A, PHOX2A, LTB, PTX3, ZNF584, ANKRD65, AP3M1, HSF2, ZFPM2, YIPF5, WIPF1, OTUD3, MAMDC4, TLE4, TRAPPC2, ZNF84, SLC35F1, MYL4, PNMA2, MMP19, ZNF423, CLPB, CDC42EP4, FAM204A, SOCS5, KIFAP3, FIGNL1, NKAIN4, GPRASP1, MOB1A, CCDC50, TENT5A, PTPN1, LSAMP, VASH1, HES2, COL18A1, ZNF76, RBL1, CLEC10A, TCF25, FSTL1, NCOA6, CCDC85C, SIDT2, AK3, RSPH3, CDON, FGFR1, VPS50, FCSK, ATXN1, UNC80, EZH2, HHIP, RBBP8, NSMAF, HS6ST2, TMEM179, PTK7, GABBR1, DNAJB4, CASP7, ZNF521, TIMP3, CACNG4, KCNJ12, PCBP4, TBCK, PKN2, CLK1, CDC5L, NHLH2, ODF2L, SC5D, SNX29, GPR87, PYROXD2, CCDC102A, STON2, PDLIM7, FZD2, SASH1, CEP164, FKBP9, PHF20L1, PIDD1, PBK, BACH1, STS, IRF2BP2, GJB2, MAP1A, DEPP1, PDP1, CUEDC1, PANK3, DOCK8, SMC3, TNC, GTF2IRD2B, SOX9, CHD9, IMPA1, SKIDA1, OLFML2A, SCUBE3, IFT70A, IRX1, COQ6, GPAT3, HS3ST3A1, ST6GALNAC3, GREB1L, ABHD11, INIP, TTC12, ZNF516, RGMB, RASA1, ABITRAM, CENPV, PPP1R9B, SORCS1, TWSG1, DOCK11, ZEB1, PEG10, KLHL5, BAHCC1, SREK1, PACRGL, THBS1, TNFAIP2, COL4A5, ENPEP, KLF5, MFHAS1, MAPKBP1, RPS6KA3, CPS1, QRICH2, DERA, SNAI2, EFCC1, SYT9, BCAP29, SEPSECS, SOX5, SSBP2, DNAJC27, SLC25A20, HECTD2, BRCC3, PPM1L, SERF1B, ABCA1, GLIS3, PTPN4, EVL, KAT2B, TMEM47, DMXL2, TRIM45, TIGAR, TCTN2, KBTBD6, ZCCHC24, EMP1, MAP4K4, STK3, FBXL3, EYA1, PCSK1, AP4B1, ZFP1, SLC44A5, TPM4, ZNF410, DBX1, HGSNAT, CASP2, CD47, TRPM3, ODC1, SYT10, CEP120, NBPF26, SLC39A6, PTGER4, DLEC1, BAG2, DZIP1, NFKBIZ, PBLD, SKIC3, CDKN2B, PIK3R3, TRIM2, HUS1, COLGALT2, USP30, CCDC22, MSX2, SLC12A2, PNCK, NUCB2, HACD2, DDR2, CAV2, USP1, RBM20, NCAM1, ACTC1, KIDINS220, SIX1, ZNF566, IFT38, CDC42EP1, EPHA4, IQCE, DUSP10, ZMAT3, VASN, CACHD1, SACS, ETFRF1, OPRK1, VPS13C, FST, EPM2AIP1, TUBB6, GLIPR1L1, PER2, EPOP, AKIP1, XKR5, GPR153, BCL2, FBXO30, SLC7A11, MYL7, CEP128, CTDSP1, TMEM181, BORCS7, SLC1A4, PHACTR2, CDH5, HEG1, STOML3, CMTR2, CNKSR3, STX12, EFCAB7, UBXN11, CALD1, JAK2, DNAI4, KLF10, PIM1, MN1, RNF152, ZC3H12B, CSRP1, PYGO1, C5, NAALADL2, WTIP, SLIT2, COL5A1, MAPK15, INA, RO60, SERTAD4, CRYZL1, RGMA, TIGD2, ZNF844, BBS7, ANTXR2, FZD3, POGLUT3, RIPOR2, SLC34A2, BBS9, AMOTL2, GNB3, CHRD, DDIAS, BTBD3, FZD8, VIM, LHFPL6, ZSCAN12, TRAF6, LHX5, RELT, LOXL4, TNFAIP3, NOL8, GRIA1, NNT, NXPH2, PROX1, SUV39H2, RAP2B, UBE2J1, ZNF286A, PHLDA3, KNL1, OSCP1, ZNF112, HCFC2, MLLT6, ANKRD18A, PTPN13, KRIT1, ANK2, GGPS1, ZNF83, BTG3, ZNF704, ADGRL4, CREB5, PRMT8, CHD7, DNALI1, CLIP1, PRKAA2, SVEP1, NRCAM, METRN, ZNF148, SERPINA5, CYP26C1, MALT1, PSTK, GPR137C, TTC28, SERTAD2, RPS6KA5, DHX32, CCNG2, CLEC3A, ZEB2, CORO1C, MICALL2, SHB, MCF2L2, SPATA7, VGLL3, BMI1, PAQR3, PROC, ITGA8, ZNF441, CCN3, ZNF611, SNX18, PCDH11X, PLAUR, CEP112, POLR3GL, INTS7, RALGDS, PDE8B, UBXN2B, DGKH, MAP7D1, AHDC1, CCDC15, FNIP1, FANCB, ACP4, ARHGAP21, LRIG3, OLFM3, IFFO2, CITED2, SIX5, DMD, IBA57, ANXA2, GLRX2, ARNT2, RFX3, NES, NMT2, PRNP, ZDBF2, RC3H2, ACADM, PPM1D, VRK2, CCDC181, ZNF214, BMP2K, TSPAN3, BBX, SRC, ZNF189, RXRG, ASXL3, PLCB1, DISP1, LAMP5, ERI1, CSF1, SOWAHB, ANXA4, RB1, FLT3, BOC, EFS, ABCA13, PPP1R18, HLCS, DPY19L2, ASCC3, PCDHGB7, LNPK, PKNOX2, FAM222A, SIK2, SMAD3, NEDD9, THAP9, FBN1, SIL1, ZNF664, RHOBTB3, HTRA3, FMR1, SLC5A3, ADAMTS19, ELK4, BMP2, TARBP1, NETO2, ILDR2, KCNN3, CLBA1, PABIR3, DLK1, CYP27C1, WWOX, CEPT1, CNTN2, DSP, ZFP90, PAM, PIPOX, ENTREP2, APLNR, ZHX3, RNFT1, DRAM1, MEX3B, THOC1, GBE1, LRRIQ1, ATF2, MVB12B, IL32, PAPPA, EFNA5, RNF43, IER5, CENPF, CBX8, SMPD3, MTX3, SWAP70, POLH, SHOC2, EEA1, TPR, ERV3-1, LGALSL, GDPD5, GLI3, VPS13B, MTBP, TPM2, GADD45A, CEP97, VWCE, COL11A1, ZBTB1, ANGPT2, B2M, TMEM88, TRPC1, KBTBD11, TENM4, ZNF33A, ZNF518B, AP1M1, PLXNA3, NABP1, KRABD4, PCM1, RIN2, TRIM8, ZNF730, ATOH8, DOCK3, PMP22, ARHGAP11A, UBE2D4, SCUBE2, ZNF658, ZNF783, ZNF718, TRMT9B, BEND6, ARHGAP5, ALCAM, CCDC57, NAB2, BMPR1B, LDLRAD3, SLC41A3, ZNF503, NTN1, TGFBR3, VPS4B, C9orf40, VPS36, IRX5, ELMOD1, ATG4A, SH3BP4, ABRAXAS1, GNB4, SFRP4, AP3M2, MCF2L, CDH2, RABL2A, SLC43A2, STARD9, SESN3, AXL, SP140L, DUSP4, CNTNAP2, DAB2, TMTC2, TAS2R20, NCALD, SLK, ZNF268, ZIC3, ZDHHC17, C2orf92, SCN4B, SNX4, SYTL1, ANLN, DKK1, CBFB, AJUBA, TP53BP1, FLNC, GOLM1, IER5L, LCA5, CIBAR1, NCOA3, YES1, CPLANE1, TAFA2, LSM11, PAMR1, PLCE1, PRR5L, ATP2B1, NCOA2, SULT1C4, NACC2, TXNRD1, SOAT1, RAB11FIP3, ZNF432, BMP1, GXYLT1, LONRF2, DCAKD, SMOC1, GARIN1B, TCHP, RUFY2, WLS, MTM1, KLHL28, EPHB3, TGFBR1, ZNF337, CD82, DACH1, GINS2, TMEM234, SLC16A14, EFHC1, EML1, ZNF197, PLEKHG1, STX17, PFN2, PPP1R3B, CANT1, RASL12, ST8SIA2, ADD3, SLC1A3, AGO3, ORC6, SMO, AIF1L, TAS2R14, ADGRL3, BTBD9, PARP9, CENPL, ACVR1B, LIX1, FRMD6, MAP6, TYMS, KLHL22, SPICE1, TEK, ZBED8L, USP37, DNAJB5, MACROH2A2, NHSL2, ALG10B, EDEM3, CA2, PARP10, CACNA1E, SAT1, STK33, ARSB, LRP12, NTRK3, EMILIN2, FAM227A, TAGLN3, EPS8, PLAC1, NQO1, SKP2, TRIM44, IFT57, ZNF25, CTTNBP2NL, IRAK1BP1, FAM13B, LPIN2, TUT4, EPHA7, RHOB, MYH11, ZC3H8, LPAR1, LANCL2, NANOS1, PLXNA2, PKDCC, ADAM23, ZBTB10, ANO3, RRAGB, PCLAF, ACTG2, ZSCAN23, PM20D2, CTSB, HFM1, FOXO3B, KLF11, FAM76B, SLF2, KLF12, UHRF2, RNF19B, CEMIP2, ANKMY1, NBPF14, SMARCD3, CNTNAP3, USP51, ZNF710, ZNF527, NOX4, ZNF433, TANC1, TLL2, RIT1, MXD1, FAT2, TLE3, MMS22L, PCNX4, MOB3A, CDKN1C, HES1, ZNF888, TNFRSF10D, ARL4C, VGLL4, CD99L2, NEK6, LRRC55, FBXO10, ZNF837, ERI2, CUZD1, MAPK10, DPY19L1, TRAF3, CCND1, CDKN1B, PTPN21, CASZ1, CPXM1, CALHM5, MEGF9, H1-6, DPYSL4, AGPAT3, ESD, CCDC14, KIF11, TWIST1, SEMA6D, FNDC3A, SOX1, CEP57L1, TADA2A, MATCAP2, MTSS1, BIVM, PHPT1, REST, SLC35F6, IFT74, MAP1LC3C, F8, RCBTB2, VGF, ADGRL2, GAD1, MRGPRF, IDH2, APCDD1, BBS12, MTERF2, ANKRD18B, LRRC49, RC3H1, DENND2B, IFT81, GOLGA8A, CNTNAP3B, CLU, NBPF15, THAP12, ZFP30, UTP23, GNG2, PDGFC, ARL4A, BTAF1, UHRF1, ATRN, POLK, BCAT1, TOM1L2, BNIPL, RTL10, CEP135, LRRTM3, SDK2, KCTD12, LIN7A, CEL, CARD8, CNEP1R1, LRRC17, ZNF180, LNPEP, TMPRSS11E, SEMA5B, HAUS2, CCDC148, PCDHAC2, C6orf163, NRP1, SOBP, FHOD3, DNAH1, CXCR4, GPR162, SLC2A3, DACT1, PI15, CYP1B1, NTNG2, SPATA18, ZNF37A, RFK, FANK1, CCDC160, TPBG, CASD1, RUNX2, GPCPD1, DTX4, FAM114A1, CDK20, BRICD5, MYOCD, NECTIN4, PWWP3B, MYBPC1, DRAM2, PHF21A, ITPKB, ZNF567, GAS1, SMIM3, EXOC5, RGS12, FAM161A
Column: Table1.XLSX-S_Table_6_DEG_during_diff-Unnamed_11

Paper: PMC11101176 (part 2 of 3)
